Paper: PMC8791486
Source: Rummagene, which extracts columns of genes from supplementary tables. Genes are given as human symbols even where the study used another organism, and not in the table's order.

Column: pone.0261679.s003.xlsx-Filtered_list-Unnamed_0
Caption: seronegative (n = 10) cases, 38 increased transcripts and 68 decreased transcripts were identified (**S3A Table**)  Complete RNAemia DEGs summarized in Table 2.(XLSX)  Click here for additional data file
Genes (87): OLFM2, INPP4B, CCNJL, PRR5L, ZNF608, KLF9, GNLY, DZIP3, IRS2, RNF182, POLQ, KCNE1, CCR3, ZNF681, EPHA4, SAP30, MYBL1, CTSG, MACIR, TPST1, ELANE, ANO9, TC2N, UBASH3A, PHC2, ZFYVE28, PER1, ZNF169, CDK5R1, HMGB2, LRFN1, NOMO2, DEFA1, DGKH, PATJ, CYSLTR2, PLCXD2, SCRG1, STS, OLAH, NBPF15, ACSM3, DEFA4, TSC22D3, A2M, ANKRD23, KLHL17, SYNE2, ASPH, IL11RA, LTBP4, PXYLP1, DEFA1B, ISCA1, SCML4, INHBB, TNFRSF25, CLEC4E, CNR2, CD244, SMAP2, RORA, IL5RA, FASLG, COL9A2, TRAF1, ZNF566, ANK3, ZNF250, MAF, ACTR3C, ALPL, SLC5A9, YBX1, MTERF2, JDP2, FKBP5, ZNF790, GRB10, VSIG4, PZP, GPR160, SLC22A15, ERLIN1, DEFA3, DAAM2, FLT3

Column: pone.0261679.s003.xlsx-Selected_transcripts_Table_2-Unnamed_0
Genes (65): ERLIN1, A2M, FKBP5, ANO9, ALPL, UBASH3A, ACSM3, JDP2, DAAM2, KCNE1, TNFRSF25, CNR2, IRS2, MTERF2, LTBP4, IL5RA, MACIR, CD244, CCNJL, PER1, CDK5R1, INPP4B, ANK3, INHBB, FASLG, DEFA4, PHC2, SCRG1, KLF9, STS, TPST1, GNLY, FLT3, SCML4, POLQ, RNF182, CCR3, VSIG4, MAF, EPHA4, YBX1, ASPH, ZNF608, ELANE, GPR160, NOMO2, SAP30, DEFA3, HMGB2, CYSLTR2, CLEC4E, ISCA1, PZP, OLAH, DEFA1B, TSC22D3, DGKH, RORA, MYBL1, IL11RA, DEFA1, TRAF1, CTSG, DZIP3, SLC5A9

Column: pone.0261679.s004.xlsx-selected_graph-Unnamed_10; pone.0261679.s004.xlsx-selected_graph-Unnamed_12; pone.0261679.s004.xlsx-selected_graph-Unnamed_13
Caption: DEG at the gene level, of which 11 were increased and 22 were decreased (**S4 Table**)  DEGs related to vasopressor status.(XLSX)  Click here for additional data file
Genes (6): DEFA3, CAMP, TMTC1, BPI, LTF, SLPI

Column: pone.0261679.s002.xlsx-2A_Covid_GeneLevel_DEGs-Unnamed_8
Caption: transcripts quantified at the gene level, 758 DEGs were identified between CON and COVIDs (**S2 Table**)  All differentially expressed genes (DEGs) between COVID and Controls.(XLSX)  Click here for additional data file
Genes (547): RPL30, CCR6, PPP2R2B, E2F1, ITGB3, MCEMP1, DYRK2, GPR18, KLRF1, DUSP2, LETMD1, ZNF875, SH3D19, HRH2, RPL13A, NR3C2, TCN1, KLF12, AGFG2, RNASE2, ZNF480, P2RY11, SIRPG, AXIN2, GZMM, ZNF510, BAG3, DEFA4, SLC39A10, SYTL2, RPL18A, IL23A, PID1, PATZ1, LGALSL, DTHD1, SH2D2A, S100A9, TPCN1, ANXA2R, ZNF573, LSMEM1, TNFRSF25, PGD, RPLP2, CHIC1, LRATD2, IL24, TMEM268, PLEKHA1, ARMCX5-GPRASP2, ZNF600, CDK14, DBP, BOD1, ZNF880, LY9, GIMAP1, S1PR5, CARD11, RPTOR, ASB13, DDX51, KRABD4, LHFPL5, PAQR8, NQO2, ORM1, LPIN1, ZBTB41, RAB13, MCOLN2, TMEM18, ATG10, BCL9L, B3GALT6, TDRKH, ABHD12B, TMEM203, CYSTM1, BMX, ZFP90, CD48, GOLGA8B, CAMK4, ZNF181, PLCG1, ROPN1L, NOP53, KLRC4, PDCD7, RIOX2, GNGT2, RPL37A, METTL16, HK3, SULT1B1, SLC2A4RG, DTD2, C8orf88, CEACAM8, OPLAH, IL12RB1, TMC8, SLC2A5, THEM4, LIPT1, MYCL, F5, ARMCX5, GADD45A, MYL9, CD1C, MAF, UBE2C, ZSCAN18, RPS12, ACCS, DPP4, TSHZ1, CCNB1IP1, ITGA2B, RPS27, TYSND1, YPEL1, CD247, KLRD1, AKR1C3, MGAM, MAPK14, ZSCAN26, CMC1, IL21R, TFPI, DNAJC24, RPL10, CD4, ZBTB25, NSMF, CFAP36, ABCD2, NME3, FUOM, TSEN54, ZNF570, FBXO4, ZNF329, SLC2A3, KIF3C, PKD1, SMYD5, CD28, TXK, TMEM42, SARM1, ABCB1, TRAF5, RPL27A, LLGL1, RCAN3, BCL6, ADAM9, ARHGEF10L, IRAK3, ZNF383, SPOCK2, SHISAL2A, TRABD2A, FCRL6, LYRM7, CD177, GRAP, RASGRF2, TLCD4-RWDD3, TRAPPC6A, KLRC4-KLRK1, ZNF525, DGCR6L, ICOS, CAMP, LBH, KCNE1, WDR89, ZNF783, TMEM128, SH3YL1, SCRN2, PTPN4, GYG1, SFMBT2, ADGRG1, MTERF4, SORBS3, CYB561, GIMAP1-GIMAP5, RPS25, ZNF32, TREML1, AK5, EOMES, POLR1E, NFATC2, TRAF1, OLFM4, FYCO1, ANXA3, PCNX2, DEFA3, B4GALT5, ZNF420, ZNF708, TDRD9, PATJ, EEIG1, DENND2D, PCSK6, CYP4V2, PLAAT4, ABCA13, MARCHF9, RPL32, CXCR5, IL11RA, GIMAP5, ZNF550, ABCB6, GRB10, INPP4B, LTF, RPS28, GATA3, ABHD14A, RPL39, ZNF689, CD7, COL6A2, IGLL5, CLEC2D, KREMEN1, ZNF256, STMN3, H3C2, RPS20, TMEM134, RPS8, ZNF608, IL1R1, BCL11B, TGFBR3, TPX2, KLRG1, TIGIT, ZNF626, C3orf18, EPHX2, ZNF780B, CXCR6, NSUN7, KLRC1, KCTD17, METTL18, SEPTIN9, ZNF235, MACIR, CD24, SH2D1A, MATK, CEP78, DEFA1, CROT, FBXO21, IKZF2, RPL35A, REX1BD, GIMAP4, MYBL1, CMTR2, TELO2, SLC25A26, RPS7, MAN2A2, ZNF337, ANO9, KLRK1, SRPK1, GPRASP1, ALPL, ELL2, PRAG1, LCN2, ANLN, HP, CHMP7, FAM169A, CD160, TCF7, TPST1, SPON2, ZNF543, DYSF, SEMA4C, ARL4C, CRYBG3, LTBP3, FCMR, SLC22A4, S100A12, PGLYRP1, PARP3, TRIM32, MSRB3, FANCF, GP1BB, VSIG1, ZAP70, VMA22, CD59, ZNF260, PLD4, STAT4, HMGB2, ARPIN, MYB, EEF1A1, RPL11, NMT2, KLRB1, EVL, GZMK, MMP8, CAMK2D, GIMAP2, NLRC3, UPP1, TTC39C, SELENOM, ANAPC1, CRISP3, HABP4, TP53RK, SIPA1L2, SAMD3, TBC1D4, KIF3A, HAPLN3, RORA, MMAA, SMYD4, KCNH7, ZNF266, NELL2, ZNF91, UBASH3A, CD151, RPL13, ABRAXAS1, ECHDC2, SEPTIN5, SKAP1, PASK, ARHGEF9, OCIAD2, ZNF551, RPS6, ST6GALNAC3, RASGRP1, MAN2C1, PRMT7, ASPSCR1, KDM2B, SLC20A2, FASLG, CD3D, MMP9, MKI67, FGFBP2, LRRC14, ZNF737, CEACAM6, DOCK9, ENGASE, TOMM7, ZZZ3, IL2RB, ULK2, LEPROTL1, CKAP4, CR1, ASPH, RPS10, ZBTB14, RPL9, ARL14EP, BICDL1, ELP2, ZNF548, S100A8, IFFO2, LYSMD2, TBX21, TASP1, DRC2, RPS29, CHN2, DEGS2, PAXX, ZNF264, ANKRD46, BIRC3, SLC7A5, MMRN1, ZNF83, AMIGO1, MS4A3, ZNF529, SLPI, PDZD4, ZNF671, DHRS3, CRTAM, ZBTB4, FCER1A, DZIP3, KIF1B, A2M, USP36, GPR174, ZC3H12D, CASD1, TTYH2, ZNF432, PRF1, ABHD15, ID3, ACTR6, GNPDA2, SH2D1B, VNN1, ZNF831, MPO, RPS23, RPS3A, MTRFR, RHD, CLU, EFNB1, RPL34, RARG, TMEM229B, ALKBH8, TRIB2, RTL6, RSAD1, PYHIN1, RPS14, ITPR3, ITFG2, SEPTIN1, C12orf57, PYGL, ZNF302, CFAP68, TMIGD2, LANCL1, ZNF675, APOL3, RPL15, IL18BP, POLR1A, TOMM20, APBB1, MAN1C1, CMTM5, ZNF211, IL1R2, LTBP4, CLIC3, BPI, ZNF512B, TMC6, TARBP1, KLHL2, ZNF14, ZNF816, SCML4, SPATA20, PLEKHF1, GCNT4, NMUR1, TESPA1, RPL12, ZNF75A, TUBE1, OSBPL7, NFE2, TMEM160, EEF1B2, DACH1, ZNF134, LRRN3, ARG1, NCALD, SLC26A8, EPHA4, QTRT1, SLCO4C1, NOL9, RPL31, NBPF15, ZNF101, POMGNT1, BEX2, ZNF304, PLA2G7, NSG1, CCDC146, ZNHIT6, LLGL2, EXOSC6, KPNA5, SLC24A3, FLT3LG, GALNT14, COMMD6, TTC39B, TSPAN4, SH2D3A, CTSG, ZMYM1, PGAP3, ANKRD9, RPS10-NUDT3, TCEA3, RPL41, SLFN12L, ZNF17, TSPAN9, SYNJ2BP, TPPP3, CD96, SHISA4, C1orf74, CARMIL2, ZNF683, ZFP14, BLOC1S4, ABI3

Column: pone.0261679.s002.xlsx-2A_Covid_GeneLevel_DEGs-Unnamed_10; pone.0261679.s002.xlsx-2A_Covid_GeneLevel_DEGs-Unnamed_11
Genes (544): ZNF525, ZNF134, GRB10, PTPN4, EOMES, ZNHIT6, CMC1, LIPT1, E2F1, FYCO1, APBB1, TYSND1, CLEC2D, ARL14EP, ZNF543, IL23A, ZBTB4, TGFBR3, GPR174, FCER1A, CRISP3, BICDL1, ZNF264, MYBL1, PASK, ZNF383, DZIP3, ZNF266, ZNF235, LRRC14, MCEMP1, FUOM, AGFG2, ZNF101, ZNF480, PCSK6, EEIG1, HK3, COMMD6, S1PR5, TMEM268, FASLG, ASPH, MAN2A2, SHISAL2A, ABHD15, RPLP2, CXCR5, PARP3, RPTOR, TARBP1, NLRC3, RPL35A, LYSMD2, RPS3A, DTHD1, CRYBG3, METTL16, RASGRF2, S100A12, EEF1B2, MPO, SLCO4C1, SEMA4C, NOP53, ZNF17, RTL6, SLC26A8, ZNF626, CLU, TRAPPC6A, IL1R2, MSRB3, RASGRP1, ROPN1L, CAMP, OSBPL7, HABP4, ZNF91, ARHGEF9, SPATA20, ZNF608, RPS28, STAT4, RPL27A, MATK, ABCB6, RPL31, RPS20, GATA3, CEP78, GCNT4, ZNF181, SULT1B1, ACTR6, CFAP68, IL11RA, SEPTIN5, APOL3, ZNF529, MMP8, ZNF780B, ANKRD46, ANXA2R, TCF7, ITPR3, ABI3, ZNF708, QTRT1, ORM1, PDCD7, LPIN1, ITGA2B, GIMAP4, TMEM128, SLC2A4RG, LYRM7, ZSCAN26, ZNF683, MYB, S100A8, RPL9, MYL9, EVL, PLA2G7, PAQR8, ZNF432, VNN1, RIOX2, GYG1, ZNF548, EEF1A1, ABCB1, TELO2, DHRS3, ZBTB25, CMTR2, CD4, CRTAM, POMGNT1, CD3D, GPRASP1, TCEA3, MAF, RCAN3, REX1BD, ECHDC2, RHD, ANAPC1, TSPAN9, ZNF816, NME3, PCNX2, LEPROTL1, METTL18, CYP4V2, TRIM32, CD48, KCNH7, GNPDA2, RPS6, IFFO2, CAMK2D, CD24, RPS7, SPOCK2, GZMM, IGLL5, PGAP3, ZBTB41, RPL18A, BLOC1S4, BCL9L, KLRK1, F5, TMC6, SYTL2, ID3, ZNF304, RPS25, DDX51, TFPI, RPS12, ALKBH8, ST6GALNAC3, ACCS, CARD11, RPL12, H3C2, CCR6, ABHD14A, ZNF75A, ATG10, ICOS, TMEM229B, TMEM42, RPS10-NUDT3, ADAM9, PLEKHF1, ZNF211, DEFA4, CXCR6, BCL6, KPNA5, TMC8, ZNF329, TRAF5, TOMM7, BCL11B, GOLGA8B, CD160, FANCF, GP1BB, MYCL, RPL15, ARMCX5, SORBS3, RNASE2, AK5, TPST1, NSMF, STMN3, TNFRSF25, LBH, DTD2, SH3D19, RPL39, TMIGD2, MTRFR, TMEM203, ZC3H12D, ZZZ3, TOMM20, DEFA3, LGALSL, MMRN1, ZNF875, DYRK2, LY9, CROT, LHFPL5, GPR18, ANO9, INPP4B, SAMD3, ZMYM1, LTBP4, CHMP7, ZNF573, ULK2, KCNE1, KDM2B, BMX, GIMAP5, CDK14, NELL2, C3orf18, HP, TPCN1, SLC24A3, FCRL6, FGFBP2, KLRC4-KLRK1, WDR89, ANKRD9, ABRAXAS1, ELP2, SH2D3A, UBE2C, RPL34, TBC1D4, AKR1C3, CCDC146, SHISA4, KRABD4, ZNF783, NMUR1, KLRG1, DBP, TTYH2, HAPLN3, EXOSC6, ASB13, SARM1, TSHZ1, IL24, CR1, TRAF1, RPL13A, S100A9, MMAA, GRAP, RAB13, IL18BP, TLCD4-RWDD3, GNGT2, SLC25A26, BOD1, CEACAM6, CD59, KLRF1, SLC22A4, KREMEN1, PATZ1, ALPL, TRIB2, PLEKHA1, RPL10, ENGASE, ZNF260, BIRC3, B4GALT5, CASD1, IL12RB1, TCN1, PPP2R2B, PLCG1, ITFG2, CEACAM8, SMYD4, FCMR, POLR1A, MMP9, PRF1, FLT3LG, UPP1, PYHIN1, PAXX, SLC7A5, AXIN2, CYSTM1, DEFA1, CMTM5, MTERF4, VSIG1, ZSCAN18, NMT2, ADGRG1, ZNF512B, TP53RK, ITGB3, ZNF32, GZMK, CD177, EFNB1, RPS8, TMEM134, ZNF337, TESPA1, ZAP70, GIMAP1, TMEM160, ARHGEF10L, ZNF550, IRAK3, NSG1, ZNF689, TREML1, PLD4, RPL41, TTC39B, CKAP4, LANCL1, ZNF737, ZNF256, ZNF420, CHIC1, CTSG, KIF1B, RPL30, C8orf88, PLAAT4, SFMBT2, DGCR6L, CD96, SCML4, BPI, C12orf57, TPPP3, CAMK4, ZBTB14, IL1R1, DYSF, RARG, MCOLN2, TBX21, RPS23, TUBE1, SLC2A3, PATJ, TDRD9, ZNF551, GALNT14, LTF, DENND2D, SLC39A10, OPLAH, SH3YL1, ZNF675, NOL9, GIMAP1-GIMAP5, SLC20A2, IL21R, KLRD1, OCIAD2, BAG3, CD1C, SLPI, SH2D2A, KIF3C, SYNJ2BP, TSPAN4, CYB561, ZNF570, CFAP36, PYGL, POLR1E, MAN2C1, TRABD2A, CARMIL2, SMYD5, SPON2, SIPA1L2, ZNF600, MAPK14, PGLYRP1, ASPSCR1, NQO2, SH2D1A, LLGL2, DOCK9, LSMEM1, RPL37A, LRRN3, ANXA3, RORA, PRAG1, RPL32, ARMCX5-GPRASP2, VMA22, IKZF2, PDZD4, C1orf74, PRMT7, ANLN, CHN2, EPHX2, ARL4C, DNAJC24, TPX2, IL2RB, GIMAP2, RPS10, KLHL2, USP36, RSAD1, RPS27, TSEN54, SCRN2, TXK, SLC2A5, TIGIT, EPHA4, ARG1, A2M, LRATD2, RPL11, MS4A3, ARPIN, ZNF302, FBXO21, ZNF671, HMGB2, DPP4, CLIC3, KLRB1, NR3C2, TTC39C, KIF3A, RPS29, AMIGO1, DUSP2, SKAP1, ZNF14, NCALD, UBASH3A, LETMD1, SIRPG, DACH1, TMEM18, ABCD2, OLFM4, KLRC1, FBXO4, NFE2, PGD, DEGS2, ELL2, ZNF831, CD151, DRC2, SELENOM, COL6A2, ZFP14, LCN2, ABHD12B, MGAM, FAM169A, BEX2, NBPF15, NSUN7, B3GALT6, TDRKH, CCNB1IP1, SH2D1B, CD247, SRPK1, NFATC2, ZFP90, P2RY11, MKI67, CD7, GADD45A, ABCA13, KLRC4, PID1, KCTD17, TASP1, ZNF510, RPL13, PKD1, KLF12, LTBP3, YPEL1, SLFN12L, ZNF83, CD28, MACIR, THEM4, ZNF880, RPS14, MAN1C1, LLGL1, HRH2

Column: pone.0261679.s005.xlsx-fatal_v_con-Unnamed_10; pone.0261679.s005.xlsx-fatal_v_con-Unnamed_12; pone.0261679.s005.xlsx-fatal_v_con-Unnamed_13
Caption: critical COVID-19 patients were alternatively subdivided according to their survival, which identified 476 DEGs (**S5 Table**)  DEGs related to fatality from COVID19.(XLSX)  Click here for additional data file
Genes (331): NMT2, GNLY, QPCT, S100P, SAMSN1, AGFG2, TGFB1I1, TNFRSF25, ULK2, LY9, CXCR5, BCL11B, USP28, TCN1, PLEKHF1, UGCG, PLXNB2, CXXC5, CD52, PDCD11, RETN, HLA-DRB5, CLEC10A, LRRC70, GIMAP6, TIAM1, DEFA4, ZDHHC19, CD274, CSGALNACT1, ST3GAL5, SPX, SLC22A4, IL18RAP, TP53RK, BIRC3, SLAMF1, DYSF, FPGS, CD177, ARHGEF10L, P2RY11, TRIM65, CD4, C8orf88, ANLN, CD160, CEBPE, TGFBR3, CAMK4, PTX3, CST7, CARD11, ABCD2, PATZ1, NELL2, CA4, CEACAM8, MYBBP1A, ATP2C2, MMP8, NSMF, CXCR3, GZMK, ADM, G0S2, CD74, OLR1, KIF1B, ABHD14A, KREMEN1, ZC3H12D, ALG1, CMKLR1, GIMAP1, BACH2, GRB10, EEFSEC, TP53, MS4A7, SLC26A8, TMEM268, GPR34, DHRS4, OSBPL3, REXO4, TRABD2A, LRRN1, FCMR, MS4A3, CCR6, GPR84, RGL4, HP, SHOC1, CAMK2D, CR1, P2RX7, PADI4, CLEC2L, OSM, TSPAN4, NR1D2, CLEC5A, PEMT, CAMP, S100A9, RNF125, ADGRG3, ATP9A, ACSL1, SLC2A6, SLC37A2, SUN1, B4GALT7, NAGPA, CCR5, OCIAD2, METTL9, TGFBI, ATP8B4, P2RY10, OPLAH, FCER2, ADGRG5, ABHD15, PPAN, MPO, ARL14EP, VPREB3, GALNT6, RASSF4, MATK, ZNF559, SPATA20, CYSTM1, MPI, GCSAM, TBX21, TPRN, PTER, APRT, CD101, NFATC2, ERG, GATA3, PELP1, FAM47E-STBD1, IL1R2, XCL2, ZNF385A, BCL9L, MANSC1, ID3, KDM2B, SLC46A2, TRIT1, LRG1, NQO2, MYCL, SFMBT2, B4GALT5, DBNDD2, LFNG, MRPS17, MTLN, ZNF551, BMX, DEFA3, ALOX5AP, PYGL, CEACAM6, MBIP, HIBADH, IGSF8, SUCNR1, SGPP1, OLFM4, TXK, ANAPC1, MMRN1, PRUNE2, MPEG1, COL17A1, CHN2, SOCS3, ELP2, ANXA3, LCN2, TTYH2, CXCR6, CD55, BEND2, TMEM128, CD24, FCER1A, CEACAM1, STBD1, ABI3, FOLR3, DPH2, S100A8, ABCA13, TRIM44, NAAA, SIGLEC10, CHIT1, GPBAR1, SLC2A3, UTP3, ANKRD22, IKZF3, TDRD9, LTF, KLF12, DNLZ, SLC37A3, ADA, CTNND1, CX3CR1, DNAH17, MDFIC, TP53I3, PLXND1, APOL3, CD1C, ENC1, BMF, BCL6, ZNF83, HLA-DRB1, PROS1, MAP3K14, FUOM, ROPN1L, ARHGAP31, TMEM134, NRROS, GRAP, DEFA1B, GYG1, CSF1R, VNN1, COX16, PDK4, GPR183, AGK, KLF5, GADD45A, WDR89, HAPLN3, DACH1, HNMT, FASLG, HLX, UBE2E2, PID1, JMY, IL2RB, ARG1, DEFA1, RSAD1, RFTN1, ZFP90, IL18R1, ORM1, SCIMP, FBXO21, BCL2A1, PROK2, GIMAP8, ELAPOR1, NOC3L, MAN1C1, KCNH7, DHX57, TULP4, IFT38, HDAC9, KLF11, TLR7, PLCG1, CXCL5, HK3, ZNF420, FCRL6, RORA, BPI, TP53I11, MLC1, LAX1, SMAD3, CRISP3, CYSLTR1, PADI2, CLEC4C, RASGRP3, C8orf33, PPAN-P2RY11, PGLYRP1, TCTN3, DPP4, MGAM, BCL2L15, RNF157, HLA-DQB1, DNPH1, MCEMP1, PTPRCAP, CLEC4D, IKZF2, SERPINB10, ST6GALNAC3, CRYBG3, PTPRO, PFKFB3, MMP9, PGAP3, LGALS2, S100A12, GCA, DEPP1, TTC9, GRWD1, AIM2, CAMK1, ENGASE, CBR1, TIMM9, CRTAM, CIITA

Column: pone.0261679.s005.xlsx-selected_graph-Unnamed_10
Genes (16): IL2RB, SMAD3, CCR6, CD4, BACH2, CXCR5, IKZF3, CXCL5, TGFBI, LTF, MMP8, S100A9, DEFA3, MPO, CRTAM, CAMP

Column: pone.0261679.s005.xlsx-selected_graph-Unnamed_12; pone.0261679.s005.xlsx-selected_graph-Unnamed_13
Genes (21): SMAD3, TGFBI, CXCR3, IKZF3, DEFA1, BACH2, IL2RB, CAMP, CXCR5, LTF, CXCL5, IKZF2, CRTAM, S100A9, S100A8, CCR5, MPO, DEFA3, MMP8, CCR6, CD4

Column: pone.0261679.s006.xlsx-Sheet1-Unnamed_8; pone.0261679.s006.xlsx-Sheet1-Unnamed_10; pone.0261679.s006.xlsx-Sheet1-Unnamed_11
Caption: 6 mild vs 11 severe COVID-19 patients, much greater than expected by chance (see **S6 Table**)  DEGs matching prior report by Notaborollo et al.(XLSX)  Click here for additional data file
Genes (20): CXCR6, EPHX2, S100A9, DUSP2, KIF3A, GZMK, CXCR5, S100A12, RNASE2, TCF7, GZMM, MS4A3, S100A8, F5, CLU, RORA, CCR6, PRF1, KLRB1, LGALSL
